Source: Rummagene, which extracts columns of genes from supplementary tables. Genes are given as human symbols even where the study used another organism, and not in the table's order.

Genes (120): ABHD15, ACSBG1, ADGRG5, AHI1, ALDH5A1, ALOX5AP, ASIP, ATOSA, ATP13A2, BCL11A, CA8, CADM4, CARD11, CCDC183, CCDC50, CD320, CLEC4C, CLIC3, COBL, COBLL1, CREB3L2, CRYM, CUX2, CXCR3, CYB561A3, CYP46A1, DACH1, DCPS, DERL3, DPPA4, DRD4, EPHB1, ETS1, FCHSD2, FMNL3, GAPT, GGA2, GPM6B, GPX7, GZMB, HHAT, IFNLR1, IRF7, JCHAIN, KCNA5, KCNK10, KCNK17, KCTD5, KIF26B, KLHL13, KRT5, LHFPL2, LILRA4, LIME1, LRRC26, LRRC36, MAGED1, MAP1A, MME, MMP11, MOXD1, MSRB3, MYB, NIBAN3, NLRP7, NOTCH4, OFD1, P3H2, PACSIN1, PALD1, PAPLN, PCED1B, PDXP, PHACTR1, PHEX, PMEPA1, POLB, PROC, PTCRA, PTGDS, PTPRCAP, RASD1, RGS7, RIMS3, SCAMP5, SCT, SEL1L3, SERPINF1, SHD, SIDT1, SLA2, SLC2A1, SLC35F3, SLC47A1, SLC7A5, SMPD3, SNRPN, SPIB, SRPX, ST6GALNAC4, STAMBPL1, STMN1, TATDN3, TCF4, TCL1A, TCL1B, TEX2, TLR7, TLR9, TNFRSF21, TPM2, TRO, TSPAN13, TXNDC5, UGCG, VEGFB, VIPR2, WNT10A, ZDHHC14, ZDHHC17
Column: mmc2.xlsx-cMAP_positive_signatures-pDC_vs_other_pos; mmc2.xlsx-BubbleMAP_GeneSets-FI_pDC_UP
Caption: See also Figures S3–S6 and **Data S1**  Data S1. List and Content of the Transcriptomic Signatures/Gene Sets Used for cMAP and BubbleMAP Analyses of the scRNAseq Data, Related to Figures 5 and 7The first and second spreadsheet entitled respectively cMAP_positive_signatures and cMAP_negative_signatures give the detail to the transcriptomic signatures used in the cMAP analysis on Figure 5E. The third spreadsheet entitled BubbleMAP_GeneSets gives the detail to the transcriptomic signatures used to assign cell types to the cell clusters shown on the t-SNE graphs in Figures 7A and 7C, as illustrated in the BubbleMAPs on Figures S7D and S7E

Genes (7): BTLA, DHRS3, ENPP1, GCSAM, GPER1, STX3, TACSTD2
Column: mmc2.xlsx-cMAP_positive_signatures-cDC1_vs_other_pos

Genes (259): ABTB3, ACKR3, ADAP1, ADGRE2, AFDN, AGTRAP, ALDH3B1, ALOX5, AMPD2, ANKH, APLP2, APOL6, ARHGAP26, ARRB2, ASGR1, ASGR2, ATP11A, ATP6V0A1, ATP6V1B2, BACH2, BCL3, BST1, CA2, CACNA2D3, CAMK1, CAPG, CAPN3, CASP1, CASP4, CCND2, CCR2, CCR5, CD101, CD109, CD163, CD1A, CD1B, CD1C, CD1D, CD1E, CD2, CD207, CD209, CD244, CD300A, CD300LF, CD4, CEBPB, CEBPD, CES1, CFP, CHD1, CHST11, CHST13, CLCN5, CLEC4A, CLIC4, COL9A2, COP1, CREB5, CSF1R, CSF3R, CST7, CSTA, CTNND1, CTSB, CTSC, CYBB, CYBRD1, CYRIA, CYSLTR1, DENND10, DEPTOR, DHRS9, DIAPH2, DMXL2, DOK2, DPYD, DTNA, EEIG2, EMILIN2, EPB41L3, EREG, ETS2, F13A1, FAM13A, FAS, FCER1A, FCGR1A, FCGR2A, FCGR2B, FCGR2C, FCN1, FNDC3B, FOSL2, FOXO3, FPR1, FPR3, FRMD4B, FYB1, GABARAPL1, GAS2L1, GBP1, GBP2, GBP4, GIMAP1, GIMAP2, GIMAP6, GLUL, GPR146, HACD1, HBEGF, HK2, HNMT, HSPA6, IFI44, IFI44L, IFI6, IGSF6, IL13RA1, IL1R1, IL1R2, IL1RN, IL27RA, IPCEF1, IRAK3, IRS2, ITGAM, ITPR1, KCNE3, KCTD15, KIAA0513, KLF2, KLF9, LAMP1, LAYN, LGALS8, LILRB2, LPAR6, LPXN, LRP1, LRRC25, LYSMD2, LYST, MAFB, MAP3K6, MBOAT7, MEGF9, METTL9, MLKL, MPP7, MRC1, MS4A4A, MS4A6A, MTBP, MTMR11, NAIP, NCEH1, NCF2, NHS, NOD2, OAS1, OAS3, OLFM1, PAPSS2, PARP14, PARP9, PARVB, PCSK5, PDE4A, PER1, PILRA, PKIB, PLA2G7, PLAGL1, PLAUR, PLEKHA1, PMP22, PPP1R16A, PRAM1, PRKCA, PRKCE, PROCR, PSTPIP2, PTAFR, PTGS2, PTK2B, PTPRN2, PYGL, RAB27A, RAB3D, RAC2, RCBTB2, RHOB, RIN2, RNASE2, RNASE4, RNF130, RNF213, RTN1, S100A11, S100A12, S100A4, S100A8, S100A9, SAMSN1, SAP30, SCPEP1, SEMA3C, SERINC5, SERPINA1, SEZ6L, SF3A3, SGSH, SIGLEC5, SIRPA, SIRPB2, SLC15A3, SLC16A6, SLC26A11, SLC2A3, SLFN11, SMARCD3, SOCS3, SORL1, SORT1, SPIDR, STX11, SYTL3, TESC, TFEC, TIAM1, TIMP1, TLR2, TLR4, TLR5, TMEM106B, TMEM140, TMEM71, TMOD2, TNFRSF10D, TNFRSF1B, TNFSF13, TOB1, TREM1, TRIB1, TRIB2, TYROBP, UBXN11, VCAN, VEGFA, VIPR1, VNN1, VSIG4, WDFY3, XAF1, YPEL3, ZEB2, ZFP36L2
Column: mmc2.xlsx-cMAP_positive_signatures-cDC2_vs_cDC1_pos

Genes (82): ABCB1, ACAP1, ADAM8, ADGRG6, AFF3, AREG, ARL4C, ASPHD2, BACH2, BCL2, BCL7A, BIN1, CACNA2D3, CAPN3, CCNB1IP1, CD1C, CD1E, CD207, CDH1, CIITA, CLEC10A, CLIC2, CREM, CST3, CYP2E1, DEPTOR, DEXI, DGKA, DUSP2, FBL, FBLN2, FCER1A, FLT3, FOSB, GAS6, GIPR, GNA12, HLA-DOB, HOXA9, HTR7, IDO2, IGFBP7, IL18R1, IMPA2, IRF4, ITGB7, KIT, LAYN, MAP4K1, MCOLN2, MED26, MKNK2, MYCL, NDRG2, NEGR1, NUDT1, OXCT1, PAFAH1B3, PDE4B, PDE4D, PKIB, PON2, PPA1, RAVER2, RCC2, RFTN1, RPL37, RUFY3, SIPA1L3, SKP2, SLC38A1, SLC4A3, SPINT2, TBC1D7, TMEM109, TOP1MT, TPM4, TSPOAP1, TXNDC16, UVRAG, ZBTB46, ZC3HAV1
Column: mmc2.xlsx-cMAP_positive_signatures-cDC2_vs_Mo_Mac_pos; mmc2.xlsx-BubbleMAP_GeneSets-FI_cDC2_above_MONO_MAC

Genes (53): ACE, ALOX15, APOL4, CALCRL, CCL13, CCL17, CCL26, CD1A, CD1B, CD1C, CD1E, CD200R1, CD209, CH25H, CISH, CLEC10A, CLEC4G, CLIC2, CREBL2, CRH, CTNNAL1, CTSC, DUOX1, EGLN3, ENPP2, ERI1, FCER2, FCGR2B, FCGR2C, FOXQ1, GALNT18, GAS6, HOMER2, HRH1, HYCC1, IL1R1, IRF4, LAMP3, MAOA, MAP1S, PALLD, PDGFC, PLAU, PPP1R14A, RAB33A, RAMP1, RRP1B, SLC2A3, SOCS1, SPINT2, SULF2, TRIB2, WNT5A
Column: mmc2.xlsx-cMAP_positive_signatures-MoDC_vs_Mo_Mac_pos

Genes (65): ABCB1, ADGRG1, AMMECR1, ASF1A, BCL2, CD160, CD247, CLEC2D, EOMES, ETS1, FCRL3, GNLY, GPR18, GZMA, GZMH, HELQ, IGL, JADE2, KLF12, KLRC1, KLRC3, KLRD1, KLRF1, LAX1, LBH, LCK, MRPS31, MS4A1, MYBL1, NKG7, NR3C2, P2RY8, POU2AF1, PRF1, PRSS23, PTCH1, PTPN4, PVRIG, PYHIN1, RASGRP1, RFC1, S1PR5, SAMD3, SH2D1A, SLAMF6, SP140, SP4, SPOCK2, SYNE1, SYTL2, TRA, TRAF3IP3, TRAF5, TXK, UBE3A, ZNF202, ZNF266, ZNF286A, ZNF302, ZNF420, ZNF507, ZNF600, ZNF75A, ZNF80, ZNF83
Column: mmc2.xlsx-cMAP_positive_signatures-Lymphoid_vs_Myeloid_pos; mmc2.xlsx-BubbleMAP_GeneSets-FI_lympho_above_myelo

Genes (59): ACTN1, ADAM8, ADAP2, ANXA1, AOAH, APOL3, ARRB1, ATP8B4, BASP1, CDC42EP4, CEBPB, CEBPD, CFP, CSTB, CYFIP1, FLVCR2, GLIPR2, GPER1, GRK5, HCK, HELZ2, HMOX1, IFI30, IMPDH1, LACTB, LAT2, LGALS3, LST1, MARCKS, MYC, NIBAN2, NRROS, P2RY13, PICALM, PIEZO1, PTGER4, PTPN12, RAB32, RALB, RASSF4, RTN1, RYK, SERPINA1, SERPINB6, SGK1, SIGLEC16, SLC31A2, SLCO3A1, SPI1, STARD8, SYT11, TIMP1, TLR8, UBAC1, WARS1, YBX3, ZFAND5, ZFP36L1, ZMYND15
Column: mmc2.xlsx-cMAP_negative_signatures-pDC_vs_other_neg

Genes (19): ADGRE3, BTG1, CDKN1A, CYSLTR1, FAM13A, GNS, IL10RA, KIAA0513, KYNU, LAMP1, LILRA5, LYSMD2, PRKCA, RNF130, SLC15A3, SNTB1, TNFRSF1B, TOM1, TYROBP
Column: mmc2.xlsx-cMAP_negative_signatures-cDC1_vs_other_neg

Genes (190): ACP6, ADAM19, ADGRA3, AIM2, ALDH5A1, ANK3, ANKRD20A1, ANKRD36B, ANPEP, AP3M2, APOL1, APOL3, ATP6V0A2, ATRX, AUTS2, B3GNT7, BATF3, BCL2A1, BCL6, BTBD3, BTLA, CADM1, CAMK2D, CBL, CCDC74A, CCDC88A, CCND1, CCR9, CD200, CD38, CD59, CDCA7, CDKL5, CDKN2C, CFAP263, CHD7, CHST15, CLCN4, CLEC1A, CLEC4C, CLIC3, CLNK, CPNE3, CSRP1, CXCR3, CYFIP2, CYP2E1, CYYR1, DACT1, DBN1, DMD, DNASE1L3, DPP4, DSTN, DUSP14, DYSF, EGLN3, EHD4, EIF5B, ENPP1, ENPP2, FAM53A, FAR2, FARS2, FBN1, FGD6, FKBP1B, FLNB, FMNL2, FRMD4A, FUCA1, FUT8, FYCO1, FZD3, GCOM1, GCSAM, GFOD1, GNG7, GPM6B, GRAMD2B, GRHL1, GUCY1A1, HLA-DOB, HTR3A, IDO1, IDO2, IGF2R, IQCE, IRAK2, IRF8, ITSN2, KATNAL1, KIAA1958, KIT, LAMA5, LAMC1, LILRA4, LIMA1, LRRC1, MAP2K6, MRC2, MSRB3, MTERF2, MXRA7, MYC, MYEF2, MYLK, NAAA, NAV1, NCALD, NCOA7, NEDD4L, NEGR1, NFAT5, NIPA1, NMNAT3, NUBPL, ODC1, OSBPL9, PAM, PARM1, PATJ, PAWR, PDCD6, PDE8B, PGAP1, PIK3CB, PKIG, PKP2, PKP4, PLCD1, PLEKHA5, PLPP1, PLXNA1, PM20D2, PNMA1, PPM1H, PPM1J, PPM1M, PRKCZ, PTK2, QPRT, RAB15, RAB29, RAB30, RAB33A, RAB7B, RGCC, ROBO1, S100B, SCARF1, SCCPDH, SERPINF1, SETBP1, SH3RF2, SHE, SHTN1, SLAMF7, SLC24A4, SLC25A17, SLC25A53, SNX3, SPINK2, ST7, STYX, TACSTD2, TANC2, TAP1, THBD, THEM4, THRB, TJP2, TLR10, TLR3, TMEM14A, TNFRSF11A, TOX, TPD52, TSPAN13, TSPAN2, USP45, USP53, VAC14, WDFY4, XCR1, ZC3H12C, ZEB1, ZNF395, ZNF662, ZNF711
Column: mmc2.xlsx-cMAP_negative_signatures-cDC2_vs_cDC1_neg

Genes (37): ABCC3, AQP9, ASAH1, AZI2, BCL2A1, C3AR1, C5AR1, CARD6, CCPG1, CLIP4, CR1, CYP1B1, DOK3, DUSP6, ELL2, FYCO1, GBP2, GIMAP4, GIMAP5, GIMAP8, GPR137B, GTF2E1, HCAR3, HMOX1, KCNJ2, LAIR1, MAFB, MS4A7, NPC1, NPL, NT5C2, RAB10, RNASEL, SASH1, SLC11A1, SOWAHC, TMTC1
Column: mmc2.xlsx-cMAP_negative_signatures-cDC2_vs_Mo_Mac_neg

Genes (44): ACAP2, ALG13, ARHGAP5, ATP8B1, AZI2, AZIN1, B4GALT5, CDK13, CREBBP, CYBB, DDHD1, DOCK8, DTWD1, DUSP6, ECHDC1, ENDOD1, FBXL3, FYCO1, GBP2, GIMAP8, GSPT1, GTF3A, JMJD1C, KAT6A, LAMB1, LTA4H, MLLT10, MSRA, NSD3, NSF, OMA1, PPP3R1, PRPF38B, RPS6, RTN1, RUFY3, SCAF4, SCARB2, SFXN1, STAT1, STK4, TCF7L2, UBE2E2, USP34
Column: mmc2.xlsx-cMAP_negative_signatures-MoDC_vs_Mo_Mac_neg

Genes (8): ATP6V0C, BAIAP2, CORO1C, FCGRT, GNAQ, QKI, RSPH3, SRGAP2
Column: mmc2.xlsx-cMAP_negative_signatures-Lymphoid_vs_Myeloid_neg

Genes (14): CD14, CFD, CSTA, DUSP6, FCN1, IFITM3, RETN, S100A11, S100A12, S100A8, S100A9, SERPINA1, TMEM176B, VCAN
Column: mmc2.xlsx-BubbleMAP_GeneSets-PBMC_MONO

Genes (33): ADGRE5, APLP2, ARLN, ATP6V0D1, BIN2, BLVRB, CARD16, CD14, CD36, CD53, CFD, CIMAP1B, DUSP6, IFITM2, IFNGR2, IGSF6, LILRA2, LY6E, MNDA, NINJ1, NUP214, PGD, PLAC8, POLE4, PRDX1, RETN, S100A8, SCPEP1, TMEM176B, UBE2D1, UBE2L6, UPP1, ZNF706
Column: mmc2.xlsx-BubbleMAP_GeneSets-PBMC_MONO_above_cDC2

Genes (36): ADGRE5, ARLN, ATP6V0D1, BIN2, BLVRB, CD14, CD36, CD53, CFD, CIMAP1B, DUSP6, IFNGR2, IGSF6, LILRA2, LY6E, MGST3, MNDA, MPEG1, NINJ1, NUP214, PGD, PILRA, POLE4, PRDX1, RETN, S100A12, S100A8, SCPEP1, TMEM167A, TMEM176B, TNFSF13B, UBE2D1, UBE2L6, UPP1, VSIR, ZNF706
Column: mmc2.xlsx-BubbleMAP_GeneSets-PBMC_MONO_above_cDC

Genes (8): CACNA2D3, CD1C, CD1E, CD2, CD6, CLEC10A, ENHO, FCER1A
Column: mmc2.xlsx-BubbleMAP_GeneSets-FI_BLOOD_CD1c_cDC

Genes (87): ACTN1, ADAM15, ADAM28, ADAM8, AREG, ARF5, ARF6, ARRDC2, ATG2A, BAK1, BASP1, CASK, CAT, CD1C, CD83, CEBPB, CLEC10A, CNN2, COL9A2, CREM, CSF2RA, CSRNP1, CTSZ, CXCL16, ENHO, ETV3, ETV6, F8A1, FCER1A, FOSL2, GNA13, GPAT3, GPR183, GSN, H2AC25, HBEGF, HIF1A, HLA-DQA1, HLA-DQA2, HLA-DQB2, HLA-DRB5, ID3, IL18, ITGB7, KCNK6, MAP2K1, MAP3K8, MAT2A, NBEAL1, NDEL1, NDRG2, NR4A1, NR4A2, NR4A3, NRROS, PAK1, PDLIM1, PICALM, PLAUR, PON2, PPA1, PPP1CB, PPP1R16A, PSMB10, RCC2, RIPK2, RUNX1, SEMA4A, SH2B2, SH3BP5, SLC25A33, SPATS2L, TCTN3, TENT4B, TFDP1, THBD, TIGAR, TMEM273, TNFSF9, TOB1, TRPS1, UPK3A, UQCRHL, VDAC1, VEGFA, ZNF331, ZNF703
Column: mmc2.xlsx-BubbleMAP_GeneSets-PBMC_cDC2

Genes (68): AGTRAP, ALOX5AP, ARL4A, CAMK1, CARD16, CASP1, CCDC50, CD1C, CD1D, CD302, CD36, CD4, CD69, CDKN1A, CEBPB, CLEC10A, CLEC4A, CMTM3, COL9A2, CST7, CSTA, CTSB, CYSTM1, DGKZ, DOK2, ENHO, FCER1A, FCN1, FIS1, FOSB, FOSL2, FOXO3, FYB1, H2AC25, HBEGF, IFI30, IFITM2, IFITM3, IGSF6, IL13RA1, IRF9, ITGAX, JAML, JARID2, LILRB2, LILRB3, LILRB4, LMBRD1, LRRC25, MBOAT7, NCF2, NHERF1, NUP214, OSM, PILRA, PPP1R16A, RNASE6, RNF130, S100A12, S100A8, SAMSN1, SCPEP1, SERPINA1, SH3BP5, TOM1, VCAN, VEGFA, ZEB2
Column: mmc2.xlsx-BubbleMAP_GeneSets-PBMC_cDC2_above_cDC1

Genes (198): ACAP1, ACTN1, ADAM28, ADAM8, AREG, ARF5, ARF6, ARL4C, ARL6IP1, ARRDC2, ATG2A, ATP1B1, ATP5ME, ATP6V1H, ATXN2L, BAK1, BASP1, BCL11A, BCL7C, BIN1, BZW2, C12orf75, C1QBP, CASK, CAT, CCNB1IP1, CCNG1, CCT2, CD1C, CD69, CD83, CEBPZ, CELF2, CHPT1, CHRAC1, CLEC10A, CLEC2D, CMPK1, CNN2, COL9A2, COPS3, CREM, CRIP1, CSF2RA, CSRNP1, CST7, CTSZ, DDIT4, DDX27, DENND1B, DUSP2, DUSP5, EIF3J, EIF4A3, EIF5A, ENHO, ETV3, ETV6, EZR, F8A1, FABP5, FBXO33, FCER1A, FOSL2, GGCT, GLRX3, GNA13, GPAT3, GPR183, GSN, H2AC25, H4C3, HDAC2, HDAC3, HERPUD1, HLA-DQA1, HLA-DQA2, HLA-DQB2, HLA-DRB5, HMGA1, HMGN1, HNRNPH1, HNRNPL, HSPA9, HSPD1, ID3, IL16, IL18, IL2RG, ISCA1, ITGB7, ITM2C, KCNK6, KPNA2, KRTCAP2, MAP2K1, MAP3K8, MAP4K1, MAT2A, MED30, MEF2D, METAP2, MIF, MKNK2, MRPL23, MZT1, MZT2A, MZT2B, NACA2, NBEAL1, NDEL1, NDRG2, NDUFA13, NHSL2, NMD3, NPM1, NR4A1, NR4A2, NR4A3, NRROS, OAT, PAIP1, PAK1, PDE4B, PDLIM1, PEBP1, PICALM, PLD4, POLR2A, PON2, PPA1, PPDPF, PPP1CB, PPP1R14B, PPP1R16A, PRKRA, PSMB10, PTGDS, PTP4A1, PTPMT1, RB1, RBM38, RCC2, RGS1, RHOF, RNF168, RPL17, RPL36A, RPL39L, RPS10, RPS21, RPS29, RUNX1, SH2B3, SH3BP5, SH3TC1, SINHCAF, SLC25A33, SLC7A5, SMG1, SNX9, SPATS2L, SPNS3, SRRT, SRSF8, TCOF1, TCTN3, TENT4B, TENT5C, TFDP1, THBD, TIGAR, TIPIN, TMEM109, TMEM273, TMEM87A, TNFSF9, TOB1, TOMM5, TOP1MT, TRPS1, TSPYL2, TSTD1, TTC19, UNC93B1, UPF2, UPK3A, UQCRHL, VDAC1, VEGFA, WDR33, WHAMM, YIF1B, YWHAE, ZC3HAV1, ZNF331, ZNF703, ZNF90
Column: mmc2.xlsx-BubbleMAP_GeneSets-PBMC_cDC_above_MONO

Genes (167): ABL1, ACSL5, ACTN1, ADAM28, AGPAT1, AIG1, ARF6, ARHGAP5, ARL5A, ASAP1, ATP1B1, ATP6V1H, BANK1, BASP1, BATF3, BIK, BOLA3, BOP1, BZW2, C1orf21, C1orf54, C8orf82, CADM1, CAMK2D, CASK, CD38, CD59, CD83, CHKA, CLEC9A, CLIC2, CLNK, CNN2, COXFA4L3, CPNE3, CPVL, CSRP1, CTSZ, CXCL16, CYB5R3, CYP2S1, DAPP1, DBN1, DCTPP1, DCUN1D1, DEGS1, DENND1B, DNASE1L3, DUSP2, DUSP4, EDEM1, EIF5AL1, ERO1A, ETV3, ETV6, FAH, FLT3, FNBP1, GGCT, GNA13, GNA15, GPR160, GPR65, GPX3, H2BC21, H4C3, HARS1, HDAC9, HLA-DOA, HLA-DOB, HLA-DQA1, HLA-DQA2, HLA-DQB2, HLA-DRB5, HMGA1, HSDL2, HSPD1, ICOSLG, ID2, IDO1, IMPA2, IMPDH2, INF2, IRF8, ITGB7, KCNK6, KDM1B, KLHL5, LGMN, LYRM4, MAP3K8, MARCKSL1, MCM5, MCUR1, MIF, MRPS27, MZT2A, NAGA, NAPSA, NDEL1, NDRG2, NIT2, NME2, NME4, NR4A3, NRROS, OAT, OSBPL9, OXCT1, OXSR1, PDLIM1, PDLIM7, PFKFB3, PLCD1, PLEKHA3, PLK2, PPA1, PPM1M, PPT1, PSPH, PTP4A1, PTPN22, RAB8B, RAMP1, RGS10, RPAP3, SAMM50, SCML1, SERPINF2, SETD9, SH2B2, SHTN1, SLC25A33, SLC2A1, SNX3, SNX4, SPATS2L, STK32C, STRADB, SUSD3, TACSTD2, TAP1, TAP2, TCTN3, TENT5C, TES, THBD, TMEM14A, TMX1, TNFAIP8, TOMM34, TOP1MT, TPD52, TRIP6, TRMT6, TRPS1, TSPAN15, TSPAN33, TUBA1C, UPF2, UQCRHL, VBP1, VDR, WDFY4, WDR41, YBX3, ZNF503
Column: mmc2.xlsx-BubbleMAP_GeneSets-PBMC_cDC1

Genes (75): ABL1, ACTN1, AGPAT1, APOL3, ARHGAP17, BANK1, BATF3, BIK, BTG2, C1orf21, C1orf54, CADM1, CAMK2D, CD38, CD59, CLEC9A, CLNK, CPNE3, CSRP1, CYB5R3, DAPP1, DBN1, DCUN1D1, DNASE1L3, DSTN, DUSP4, ERG28, FAH, FLT3, FNBP1, GNG7, H2BC21, HDAC9, HLA-DOB, HSDL2, IDO1, JPT1, LGMN, LSM6, MANF, MCM5, MCUR1, MPEG1, NAGA, NCOA7, NME4, ODC1, OTULINL, OXCT1, PDIA4, PDLIM7, PLCD1, PPM1J, PPM1M, PTGES2, RPAP3, SERPINB9, SERPINF1, SERPINF2, SHTN1, SLAMF7, SLC25A25, ST8SIA4, TACSTD2, TAP1, TAP2, THBD, TMEM14A, TOMM34, TPD52, TRIP6, TSPAN15, TSPAN33, WDFY4, WDR41
Column: mmc2.xlsx-BubbleMAP_GeneSets-PBMC_cDC1_above_cDC2

Genes (181): A1BG, AFF4, ALOX5AP, AP3S1, APP, ARID3A, ARMH1, ATF7IP2, ATG101, B4GALT1, BCL11A, BTG3, C12orf57, C12orf75, C5orf24, CARHSP1, CBX4, CBX6, CCDC186, CCDC50, CCDC88A, CD2AP, CDK11A, CHD9, CLIC3, CLN8, COG3, COMMD3, CSF2RB, CXXC5, CYB561A3, CYFIP2, CYTH4, DCK, DDB1, DDX6, DERL3, DGKZ, DNASE1L3, DSTN, DUSP5, EIF4A3, ELP2, ERN1, FABP5, FAM53C, FOXP1, GAB1, GALNT2, GAPT, GAS6, GCC2, GIT2, GNG7, GPM6B, GRSF1, GZMB, H1-10, HERPUD1, HNRNPH1, HSP90B1, IKZF1, IL3RA, IRF4, IRF7, IRF8, ITM2C, JCHAIN, KCTD5, KHDC4, KLHL24, KRR1, KRTCAP2, LENG8, LGMN, LILRA4, LILRB4, LTB, MAP1A, MAPKAPK2, MDM4, MEF2C, MIF, MZB1, N4BP2L1, NACA2, NEMF, NGLY1, NIBAN3, NR3C1, NUCB2, OCIAD2, ODC1, OFD1, OGA, OGT, PAXX, PCM1, PHB1, PIK3CG, PLAAT3, PLAC8, PLD4, POLR2B, POLR2J3, PPM1J, PPM1K, PPP1R14B, PRKCB, PRXL2A, PTCRA, PTGDS, PTMS, PTPRS, RAB11FIP1, RBBP4, RBM38, RICTOR, RNF11, RPL17, RPS10, RRBP1, RUNX2, SCAF11, SCAMP4, SCT, SEC61B, SEC61G, SEL1L3, SELENOS, SERPINF1, SFT2D1, SFT2D2, SH2B3, SHD, SIVA1, SLC15A4, SLC20A1, SLC7A5, SMIM3, SMPD3, SNRNP25, SNRPN, SNX9, SOX4, SPCS1, SPIB, SPNS3, STMN1, SUPT5H, SVIP, TCF4, TCOF1, TM9SF2, TMED2, TMEM109, TMIGD2, TNFRSF21, TNRC6B, TOMM5, TP53I13, TPM2, TRA2A, TRA2B, TRABD, TRAF4, TSPAN13, TSPYL2, TSTD1, TTC3, U2AF1, UBE2J1, UBR2, UGCG, UNC93B1, USF2, VEGFB, XBP1, ZMYM2, ZNF791, ZNF90
Column: mmc2.xlsx-BubbleMAP_GeneSets-PBMC_pDC

Genes (6): CD3D, CD69, IL32, JUN, LTB, NCOR2
Column: mmc2.xlsx-BubbleMAP_GeneSets-PBMC_T_B_progenitors

Genes (52): ABCB4, AIM2, BACH2, BANK1, BEND4, BTNL9, CD19, CD24, CD72, CD79A, CD79B, CNR1, CNTNAP2, COL4A3, CPNE5, CR2, CXCR5, DEFA4, DOK7, DRAM2, DTNB, EBF1, FCRL1, FCRL2, FCRL5, FCRLA, IGL, IL7, KLHL14, LYPLAL1, MAG, MEF2C, MS4A1, OSBPL10, P2RX5, PAX5, PCDH9, PIP5K1B, PKIG, PLPP5, POU2AF1, RALGPS2, SCN3A, SLC15A2, SOX5, STAP1, SWAP70, TEX9, TNFRSF17, TPD52, TTN, VPREB3
Column: mmc2.xlsx-BubbleMAP_GeneSets-FI_B_lymphocyte

Genes (56): ACSL6, ASF1A, ATP8B2, B3GALT2, BCL11B, CAMK4, CCND3, CD2, CD28, CD3G, CD5, CD6, CDC42SE2, CDR2, CHRM3, CXCR6, DGKA, DOCK9, EEIG1, FLT3LG, GIMAP5, GPRASP1, GZMK, INPP4B, ITGA6, LEF1, LRATD2, LRIG1, LRRN3, LY9, MAL, MORC2, NCOR2, NELL2, NOSIP, NR3C2, OXNAD1, PASK, PATJ, PLCG1, PLEKHB1, RASGRF2, RNF157, RTKN2, SCML4, SIRPG, STMN3, TCF7, TMEM116, TNFRSF25, TRA, TRAT1, TRIM59, UBASH3A, VSIG1, ZNF101
Column: mmc2.xlsx-BubbleMAP_GeneSets-FI_T_lymphocyte

Genes (438): ABCB1, ABHD17A, ACAD8, ADCY9, ADD3, ADGRG1, ADHFE1, ADRB2, AGAP1, AGK, AKNA, AKR1C3, AKT3, ANKIB1, ANKRD17, ANKRD23, ANKRD44, APOBEC3G, APOL6, ARAP2, ARF3, ARHGAP12, ARHGAP8, ARHGEF3, ARHGEF9, ARK2C, ARL4C, ARPC5L, ASCL2, ATP2B4, AUTS2, AXIN1, B3GAT1, B4GALT4, B4GALT6, BFSP1, BNC2, BOK, BPGM, BPTF, BRD10, BRD7, BTN3A2, BTN3A3, CACNA2D2, CALM1, CAPRIN2, CBLB, CBR4, CCDC102A, CCDC88C, CCL5, CCND3, CCSER2, CD160, CD244, CD247, CD2BP2, CD300A, CD320, CD47, CDC7, CDK17, CELF2, CEMIP2, CEP126, CEP78, CHST12, CHST2, CLASP1, CLTA, CNOT6L, COL13A1, COLGALT2, COLQ, COPS4, CRAMP1, CSNK1D, CST7, CTBP2, CTSW, CX3CR1, CYB5B, CYFIP2, CYP2R1, CYTH1, DCAF5, DDX23, DDX5, DENND6A, DGKD, DHX36, DIAPH1, DIP2A, DLG5, DNAH1, DNAJC1, DNAJC17, DNAJC24, DTNBP1, DTX3, EBP, EFCAB14, EFHD2, EIF4EBP2, EIF5A2, ELOVL6, ELP3, ENPP5, EOMES, EPC1, EPG5, ERBB2, ESRP2, F2R, FAM53B, FASLG, FAT4, FEZ1, FRYL, FYN, GAB3, GALNT10, GATAD2A, GDPD5, GFI1, GK5, GLCCI1, GLG1, GLMN, GNG2, GNGT2, GNLY, GNPTAB, GNRH1, GOLGA4, GOLGA8G, GOLM1, GPAM, GPATCH8, GPR65, GSE1, GTF3C1, GZMA, GZMH, HDDC2, HELZ, HERC1, HIPK2, HIRA, HMG20A, HNRNPR, HNRNPUL2, HOXB3, HTATSF1, IDI1, IFITM1, IFNG, IGFBP7, IKZF1, IL12RB1, IL12RB2, IL18RAP, IL2RB, ILKAP, INTS6, IQGAP2, IQSEC1, ITGAL, JAK1, KANSL1, KAT2B, KDM4C, KIF13B, KIFAP3, KIR2DL1, KIR2DL2, KIR2DL3, KIR2DL4, KIR2DL5A, KIR2DS1, KIR2DS2, KIR2DS3, KIR2DS4, KIR2DS5, KIR3DL1, KIR3DL2, KIR3DL3, KLF12, KLF13, KLHDC4, KLHL27, KLRC1, KLRC3, KLRC4, KLRD1, KLRF1, KLRK1, LAIR2, LCOR, LGR6, LIM2, LINGO2, LLGL2, LNPEP, LPCAT1, MACF1, MAP3K7, MAPRE2, MATK, MATR3, MBNL2, MCF2, MED15, MED27, MEX3C, MGAT4A, MIA2, MLC1, MLLT6, MPHOSPH9, MPPE1, MRPL1, MRPL10, MRPS9, MXRA7, MYBL1, MYO5B, NAA30, NAALADL1, NBPF3, NCAM1, NCR1, NCR3, NFATC3, NHERF1, NIPBL, NKG7, NMUR1, NPRL2, NR3C1, NUP210, OGG1, OPTN, OSBPL5, P3H4, PABIR2, PARP15, PCDHGA4, PCGF3, PCSK5, PDE4D, PDE4DIP, PDGFD, PDGFRB, PDS5B, PHLDB2, PI4KA, PIGT, PIK3C2A, PIK3R1, PIK3R3, PILRB, PITPNC1, PLAAT4, PLEKHA1, PLEKHF1, PPP2R2B, PPP2R5C, PPP2R5E, PPP3CB, PPP3CC, PPP6R3, PRDM2, PRF1, PRKCH, PRPF38B, PRSS23, PSMB2, PSME4, PTCH1, PTGDR, PTGER2, PTPN22, PTPN4, PTPRA, PXYLP1, PYHIN1, RAB11FIP5, RAB29, RAD50, RAD9A, RALGAPB, RAP2A, RASA2, RASA3, RASGEF1A, RASSF1, RBM15, RBM39, RCN2, RGS17, RGS3, RGS9, RHEBL1, RHOBTB3, RNF115, RNF166, RNF19A, RNF213, RNF38, RNF8, RO60, RORA, RPA2, RPS2, RPUSD3, RRAS2, RSF1, RSU1, RUNX1, RUNX3, S1PR5, SAMD3, SBK1, SCD5, SCP2, SEC22B, SEMA4C, SGSM1, SH2D1B, SH2D2A, SIRT4, SLC14A1, SLC1A7, SLC25A51, SLFN13, SLTM, SMAD5, SMAD7, SMG1, SMN1, SMURF2, SMYD3, SNTB1, SNTB2, SOCS2, SORBS2, SOS1, SPON2, SSBP3, SSH1, STARD3NL, STAU2, STIM1, STK25, STK38, SUGP2, SUN2, SYNE1, SYNE2, SYNGR1, SYT11, SYTL2, SYTL3, TAF5, TAOK3, TBC1D20, TBC1D31, TBK1, TBX21, TCF12, TCF25, TENT4B, TERF1, TES, TF, TFDP2, TGFBR1, TGFBR3, THAP12, THUMPD1, TKTL1, TLE1, TM6SF1, TMEM181, TMEM87A, TNIK, TOX, TPST2, TRA, TRAPPC10, TRIM33, TRIP12, TSEN54, TSHZ1, TSPAN32, TSPOAP1, TXK, UBE2E3, UBE2H, UCHL5, UHMK1, USP28, USP34, USP47, UTS2, VANGL1, VIT, VPS13A, VPS16, VPS26B, WIPF1, WRAP73, XAF1, XCL2, XRN1, YARS1, YES1, YPEL1, YWHAB, ZAP70, ZBP1, ZBTB16, ZBTB25, ZBTB4, ZBTB44, ZFYVE28, ZMAT4, ZMYM1, ZNF324, ZNF44, ZNF518A, ZNF564, ZNF600, ZNF664, ZNF83, ZZEF1
Column: mmc2.xlsx-BubbleMAP_GeneSets-FI_NK_cell

Genes (13): CCL5, CD3D, CD69, CST7, CTSW, FGFBP2, GNLY, GZMA, GZMH, HOPX, IFIT2, IL32, NKG7
Column: mmc2.xlsx-BubbleMAP_GeneSets-PBMC_NK_progenitors

Paper: PMC6113934
